Paper: PMC5117574
Gene lists read by software from the paper's tables and supplementary files (Rummagene). Names were converted to human gene symbols, whatever the organism studied; row order is not kept.

Column: 12943_2016_557_MOESM5_ESM.xlsx-Sheet1-Supplementary_Table_ST4_List_of_transcription_factors_regulated_by_PI3_kinase_pathway_that_can_potentially_regulate_ARRB1_locus
Genes (11): ALX3, E2F3, HES1, HOXC9, INSM1, IRX5, PAX1, SOX6, THRA, ZIC3, ZNF300

Column: 12943_2016_557_MOESM6_ESM.xlsx-Sheet1-Unnamed_1
Genes (463): ABCB5, ABCC1, ABCC2, ABCG4, ACADSB, ACOX2, ACSM3, ACTN4, ACVR1C, ADCK1, ADGRB2, AFF1, AFG2A, AKR1C1, ALG10B, ALKBH7, AMIGO1, AMPD3, ANKRD13B, ANKRD44, ANKRD52, ANKS1B, ANO3, ANO5, APBB2, APOL6, APOOL, ARHGAP11A, ARHGAP32, ARHGAP5, ARMC12, ATF7IP, ATG2B, ATOH8, ATRX, B3GALT1, B4GALT1, BAZ2B, BBS9, BDP1, BMPR1A, BNIPL, BPHL, BRCA2, BRD10, BRSK1, BRWD3, BTBD8, BTBD9, BTRC, C1QTNF2, C1orf54, C21orf91, C2CD4D, CACNA2D4, CALD1, CAPG, CASP10, CATIP, CBL, CBLL1, CCDC102A, CCDC61, CCDC74A, CCDC74B, CCDC80, CCDC88C, CCZ1, CDH11, CDH19, CDON, CEMP1, CEP72, CFAP126, CHD9, CHIC1, CHL1, CHRM3, CHST6, CIMAP3, CLMP, CLUL1, CNTD1, CNTN3, CNTNAP3, COA5, COL4A1, COPS9, CPEB4, CPT1C, CREB1, CRYAB, CRYBG3, CTDSP2, CTDSPL2, CTSH, CXorf38, CYP1B1, DBF4B, DCT, DDR2, DHDH, DICER1, DIXDC1, DMD, DRD4, DROSHA, DUSP16, DYRK3, ECHDC2, EEA1, EEF1A2, EFR3B, EGFL7, EIF2AK4, ENAH, ENOX1, EP300, ESCO2, ESRP2, ETS1, ETV6, EXOC5, FABP6, FAM110B, FAM111B, FAM184B, FAM227A, FAM76B, FANCC, FAXC, FBXL14, FBXL17, FBXO32, FBXO41, FEM1A, FGGY, FHAD1, FIGN, FKBP14, FLNA, FMR1NB, FNDC3A, FOXN2, FTH1, FYB1, GAREM1, GARIN2, GCC2, GMIP, GOLGA4, GPATCH8, GPD2, GPR85, GPRC5A, GULP1, H2AJ, H2BC21, HAPLN1, HOMER1, HP1BP3, IDNK, IFFO1, IGF1, IGFBP5, IGFL4, IL1RAPL1, IL32, INHBA, INKA1, ITGB1, ITGB8, ITPRIPL1, KANSL1L, KAT6B, KATNIP, KIF14, KIF18A, KITLG, KLF12, KLHDC10, KLHL11, KLHL4, KMT2E, LAMB2, LCA5L, LDLRAD4, LMNTD1, LRAT, LRFN5, LRMDA, LTN1, LZTS1, MAPK1, MAPKBP1, MAVS, MBNL2, MEGF10, MID1, MIGA1, MKRN3, MLKL, MMP16, MOB1A, MPZ, MSI2, MSRB2, MT1E, MTX3, MYO9A, MYSM1, NACC1, NBPF20, NCR3LG1, NDUFAF2, NEU3, NFIA, NHERF2, NOD2, NOL11, NOMO2, NOTCH2, NR4A3, NRIP1, NRTN, NTAQ1, NTN1, NUAK2, NUP88, NUP93, OPA1, OSBPL10, OSBPL7, OSBPL8, OXSR1, P2RX7, PAG1, PAPOLG, PAX3, PBX1, PCDHB3, PDE3A, PDE7B, PDPR, PEAK1, PEG10, PEX5L, PHF21B, PHIP, PHKG1, PI15, PIEZO1, PIGN, PIK3CA, PIK3R1, PKD2, PKMYT1, PLAAT1, PLBD2, PLCXD1, PLEC, PLEKHH2, PLEKHM3, PLS1, POLK, POLR2A, POLR2I, POMK, PPARD, PPIL3, PPM1K, PPP1R12A, PPP1R9A, PPP3CA, PRIMA1, PRKAA1, PRPF8, PRR7, PRSS12, PRSS27, PSD4, PTCH2, PTGFRN, PTGS2, PTK7, PTPN14, PTPN4, PTPRD, PTPRN2, PTX3, QKI, RAB30, RAB8B, RAET1G, RALGPS2, RASAL2, RBM12B, RBM15, RCVRN, REL, RERG, RGS7, RHPN2, RICTOR, RIF1, RIMS3, RNF144B, RNF150, RNF32, RNF6, RNFT2, ROCK1, ROPN1, ROPN1L, RPGRIP1, RPL12, RPL21, RPL7, RPL7A, RPL9, RPS17, RPS3A, RPS6KA5, RPSA, SAC3D1, SAMD11, SAMD4B, SAMD9, SAMD9L, SCN1B, SEMA3C, SEMA3D, SERAC1, SERINC5, SGPL1, SGPP2, SH3PXD2A, SHROOM4, SIX4, SLC16A6, SLC16A7, SLC23A2, SLC25A18, SLC2A13, SLC36A1, SLC38A9, SLC6A15, SLC7A1, SLFN13, SLX4, SMARCC2, SMC1A, SMCR8, SNRNP25, SNRPB2, SNRPG, SNX30, SOAT1, SOS1, SPIN2B, SPIN3, SPOCK2, SPRING1, SRPRA, SRPX2, SRRM2, STX3, STXBP5L, STYX, SWT1, SYDE2, SYNGAP1, TAF1L, TANC2, TAOK1, TBC1D16, TBC1D32, TCAF1, TCF4, TDG, TEAD1, TEKTIP1, TERT, TET2, TET3, TFEB, THAP6, THSD4, TIGD3, TIGD4, TLR3, TMEM121, TMEM160, TMEM39A, TMTC2, TOMM34, TRIM44, TRIM56, TRPC1, TTC39A, TTC39C, TWIST2, UBE4A, UBN2, UCP3, UQCC5, USP45, UST, VAV3, VDAC2, VGLL3, VPS33B, WAS, WDFY1, WDR13, WDR17, WFDC3, WNK3, WNT5B, WNT6, WTIP, XAGE5, XRN1, ZBTB21, ZBTB38, ZBTB41, ZC3HAV1L, ZDBF2, ZDHHC5, ZEB2, ZGRF1, ZIC1, ZKSCAN8, ZMYND10, ZNF100, ZNF107, ZNF142, ZNF234, ZNF253, ZNF260, ZNF280C, ZNF281, ZNF292, ZNF354B, ZNF441, ZNF502, ZNF567, ZNF573, ZNF609, ZNF621, ZNF629, ZNF646, ZNF652, ZNF678, ZNF681, ZNF699, ZNF70, ZNF724, ZNF770, ZNF804A, ZSCAN18, ZSCAN31, ZZZ3

Column: 12943_2016_557_MOESM7_ESM.xlsx-Sheet1-Unnamed_1
Genes (171): ABCA1, ABCA7, ADAM12, ADAMTS5, ADAMTS9, ADRA2A, AKAP9, ALG10B, ANGPTL4, APOC1, APOOL, ARSJ, ASRGL1, ATP8A1, AUTS2, B3GALT4, BMPR1A, CAP2, CARNS1, CEMP1, CFAP119, CIDEB, CITED1, CNFN, COL15A1, COLGALT2, COMTD1, CPLANE2, CPM, CRACD, CRYBG3, CTDSPL2, CUBN, CYP7B1, DACT1, DDR2, DGCR6L, DHRS1, ELMO1, ELOVL2, EML1, ENHO, ENO3, ESRP2, EYA4, FAM167B, FARP2, FBN1, FBXL17, FCHSD2, FGFR4, FLT1, FOXL2NB, FREM1, FREM2, FRS2, FSTL1, GBX2, GDF15, GFRA1, GJC2, GLIPR1, GNB4, GNL3, GRHL1, H2BC21, HEG1, HES4, IGF1R, IGFBP3, IL1R1, IL24, ITGA11, ITGA2, JCAD, KCNN3, KDM7A, KLHL11, KMO, LONRF2, LPL, LY96, MAML3, MMP16, MPZ, MTX3, NAPSA, NCOA2, NEGR1, NFIA, NFIX, NHERF2, NICOL1, NMU, NOB1, NOP53, NRCAM, NRG1, NRGN, NUAK1, OSR1, P2RY1, PARD6A, PCOLCE2, PCSK5, PDZD7, PEX39, PHIP, PKIA, PMEL, PODXL, POLK, POMK, PPARD, PPIC, PRX, PTCH1, PTPN14, PTPRK, PXDN, QKI, RAB26, RAB30, RALGPS2, RASGRP1, RASIP1, RCN3, REL, RHBDD1, RNF149, RNF150, ROPN1, RPL12, RPL18A, RPL39, RPL9, SAMD4B, SCARA5, SEMA3D, SETBP1, SHISAL1, SHROOM2, SLC18A2, SLC4A7, SPICE1, SPOPL, SRPRA, SSBP2, ST6GAL1, STXBP5L, SVIL, SYTL1, TENT5C, TIAM1, TOMM34, TRPS1, TTC28, UBAC1, WNT5A, ZACN, ZC3HAV1L, ZDHHC20, ZDHHC5, ZKSCAN8, ZNF157, ZNF253, ZNF287, ZNF441, ZNF516, ZNF594, ZNF621

Column: 12943_2016_557_MOESM8_ESM.xlsx-Sheet1-Unnamed_1
Genes (29): ACTN4, APOL6, ARHGAP11A, CDH11, COL4A1, CTDSPL2, CXorf38, DYRK3, EEA1, ESCO2, ETV6, FANCC, FKBP14, GDF15, IGFBP5, ITGB1, ITGB8, NOB1, NTN1, PPIC, PRKAA1, RAB8B, RCN3, RPL18A, SAMD9, SAMD9L, SOAT1, TEAD1, TRIM56
